Paper: PMC3809079
Gene lists read by software from the paper's tables and supplementary files (Rummagene). Names were converted to human gene symbols, whatever the organism studied; row order is not kept.

Column: v1.xml-Table_2-Gene_Symbol
Genes (26): ATP1A1 ATP1B1 FXYD2 SLC12A1 SLC12A2 SLC12A3 SLC13A1 SLC13A2 SLC13A3 SLC17A1 SLC17A3 SLC22A4 SLC22A5 SLC23A1 SLC34A2 SLC38A2 SLC4A4 SLC5A1 SLC5A10 SLC5A11 SLC5A12 SLC5A2 SLC5A8 SLC5A9 SLC6A8 SLC9A3

Column: v1.xml-Table_3-Gene_Symbol
Genes (16): ANXA1 CNFN DSP EVPL EZR FLG GSTM3 HRNR PPL RHCG TGM1 TSG101 UPK1A UPK1B UPK2 UPK3A

Column: v1.xml-Table_4-Gene_Symbol
Genes (16): C1QB C1QC C4BPA C7 C8G C9 CFB CR1 ITIH4 MASP2 PRDX2 SERPINA3 SERPING1 TF TSC2 YWHAZ

Column: v1.xml-Table_6-Gene_Symbol
Genes (15): CALR CTSS HLA-A HLA-B HLA-DMA HLA-DMB HLA-DRA HSP90AA1 HSP90AB1 HSPA1A HSPA1L HSPA2 HSPA6 HSPA8 PSME1
